Paper: PMC10745176
Source: Rummagene, which extracts columns of genes from supplementary tables. Genes are given as human symbols even where the study used another organism, and not in the table's order.

Column: pone.0290192.s005.docx-0-STAT1
Caption: intermediary genes are more influential, other genes with minor additive effects are overlooked. The **S5 Table**  100 most important intermediary genes (no priority).Orange cells are more prominent genes.(DOCX)  Click here for additional data file
Genes (19): AR, CCNE2, CDKN1A, EPRS1, GSK3B, HDAC2, ISG15, JUN, LGR5, NDC80, NUF2, POLR2A, RB1, RELA, RHOA, SMAD4, SPC25, STAT5A, TTK

Column: pone.0290192.s005.docx-0-CCNE1
Genes (18): CCNA1, CCND3, CDC5L, CDKN2A, CFTR, COASY, CTNNB1, HDAC1, HSP90AA1, IRF3, MAD2L1, MNAT1, MTOR, MYC, NRP1, SOX2, TCF3, TRAF6

Column: pone.0290192.s005.docx-0-PLK1
Genes (19): AKT1, ALDOA, CCNH, CDK6, CDKN1B, CENPE, CHUK, CIMAP1D, GATA1, HIF1A, IRF1, KNL1, MYD88, PPARA, PRPF19, SMAD3, SP1, XAB2, YAP1

Column: pone.0290192.s005.docx-0-STAT3
Genes (19): AURKB, CDK4, CDK9, EP300, ESR1, KAT2B, KIF11, MAML1, MDM2, MX1, NF2, NHERF1, NR3C1, PCNA, RHEB, RPTOR, SKA1, SLC9A1, TP53

Column: pone.0290192.s005.docx-0-BUB1
Genes (18): ATF2, BUB1B, CCNA2, CCND2, CDC20, CDK2, CDT1, CREBBP, EFTUD2, NOTCH1, POLR2A, PTEN, SF3B1, SLC3A2, SMAD2, SPC24, STAT6, TPI1
